Paper: PMC3757060
Source: Rummagene, which extracts columns of genes from supplementary tables. Genes are given as human symbols even where the study used another organism, and not in the table's order.

Column: pcbi.1003210.s012.xls-TableS5-Unnamed_2
Caption: 4B. The individual 3-node and 4-node FFL motifs are listed in Table S4 and **S5**  Individual microRNA and TF co-regulatory 3-node and 4-node motifs of C2. (XLS)  Click here for additional data file
Genes (35): YY1, JUN, FOXC1, IRF9, NFIC, E2F4, STAT3, CREB1, BACH1, NR3C1, CEBPB, SRF, SP1, RORA, USF1, POU2F1, ATF6, NR2F2, NFATC1, REST, ZIC2, MYC, ATF2, PAX6, SREBF1, ZEB1, SOX9, TP53, MEF2A, GATA2, NFIL3, FOXO1, KLF12, EGR1, FOXJ2

Column: pcbi.1003210.s012.xls-TableS5-Unnamed_5
Caption: 4B. The individual 3-node and 4-node FFL motifs are listed in Table S4 and **S5**  Individual microRNA and TF co-regulatory 3-node and 4-node motifs of C2. (XLS)  Click here for additional data file
Genes (119): HMGB2, MAP3K14, TLR4, HIPK1, SLC9A2, PHC1, CNKSR2, CKAP5, SNCA, LMO4, TNFAIP1, PRKN, PTPRD, VCL, MEF2C, FHL1, SNX4, BCL6, CYFIP1, HIPK2, CTNNB1, NRP2, ROBO2, RARA, E2F4, HES1, ETV5, SIX1, LRRK1, COL4A1, F3, PHLDA3, DOCK9, AGTPBP1, JUP, SEMA4C, NOTCH1, GSDME, ALS2, KCNQ5, CNST, RTF2, ADORA1, PDIA4, OSBPL3, RTN1, AMOTL1, TGFBI, BMP6, TOM1L2, ANGPT1, CALM3, PLK2, STAMBP, SEH1L, FAT3, SLC2A1, PSEN1, BRCA2, SATB2, VAV3, REST, CDKN2B, IL1RAP, TCF7L2, NPNT, SERPINE1, CTDSPL, ADAM22, GSK3B, TACR1, NCAM1, UBE2Z, SHB, THY1, MYO1C, TMEM216, JUN, PCDH9, PCDH7, SNCAIP, PDGFRB, ARF6, GJA1, AXL, TGFBR2, MBL2, CD36, GRIA4, PIK3R1, POLM, FOXP1, TGFBR3, RIT1, NEK6, GHR, NRXN1, NID2, ITPR1, ERBB4, SHOX2, RPS6KA6, PATJ, SLC8A1, KIFC3, RWDD2B, SIN3A, CMTM6, REPS2, CMTM3, CDK6, SRGN, ITGA6, CADM1, PLAU, CCN2, PARVA, SELP, AMOT

Column: pcbi.1003210.s012.xls-TableS5-Unnamed_7
Caption: 4B. The individual 3-node and 4-node FFL motifs are listed in Table S4 and **S5**  Individual microRNA and TF co-regulatory 3-node and 4-node motifs of C2. (XLS)  Click here for additional data file
Genes (577): TCF4, ERBB2, JAK1, GJA3, EDF1, SPIB, KLF9, KLF1, TOLLIP, MEN1, GABARAPL1, CSAD, CDKN1A, CTCF, EML3, CSNK2A1, SUV39H1, ITGA8, MEPCE, MAML3, HSPA4, FLNA, COPS6, XPNPEP1, GRIA2, STAT1, PHB2, S1PR1, BACH2, DSG2, APBB1, NKX2-2, FBXO11, NR1H2, ATF2, KAT7, AJUBA, ID2, DEAF1, DUSP10, MYO10, BCL6B, TRAF3, TMEM44, LUC7L2, MAPT, FBXW7, SIM2, PRKN, NKRF, CREBBP, E2F4, HCFC1, DNM2, DVL2, PAK4, SMARCA4, SMURF1, MED25, ACVR1, RUNX2, IKZF2, VDR, CDH7, HEY2, TRPC3, TAL1, IGF2BP1, HELZ2, NR4A1, RYBP, CRK, MYC, MAPK9, BCL6, LIN7A, TAF1, AKAP11, PPP4C, FBXW11, USP20, NCOA3, H2AX, SNCB, WRAP73, MAML2, RLIM, SIN3A, MYOG, P2RY1, MAPK8IP3, HES1, CDH10, STAT3, HDAC4, MAZ, TOP2A, NOTCH1, CDON, DLG2, PHC2, PCDH9, SMURF2, FANCF, DSG1, CLSTN1, RABIF, APCS, MKX, SMAD6, GRIP1, ERG, CDKN2C, GADD45G, ESR1, CNTN1, NFE2L2, ESRRG, IRS2, RNF144B, RNF139, RNF103, TRAIP, VLDLR, RALA, STAT5A, MICAL1, SMAD7, FES, SPTBN4, TNIK, PMS1, NR0B2, OLA1, GZMB, PIAS2, LIMD1, ARR3, CDH3, RNF187, CD36, PIK3R1, PANX3, CEBPZ, IRAK1, CDC42, LPAR4, ATP13A2, CHMP2A, EYA1, CLDN1, WNT16, CBLB, CACNA1A, DMTN, PRPF40A, CBX4, MPP3, CIB1, LMO4, NCOA6, ERLIN2, MED24, FANCG, MNT, JAG2, TRPC5, THAP11, ACVR2B, KAT2A, DHX36, ZMYND8, MRTO4, HSP90AA1, LCK, YARS1, JUND, FOSL2, HLTF, MPP7, PPP3CB, SMARCC2, ZHX1, PRMT5, SERPINE2, STRAP, LPAR2, CANX, RNF150, GATA2, CSNK2A2, BRCA1, SOCS3, TNFRSF8, RPS6KA5, EGFR, GRB14, RUNX1T1, LRP2, DDIT3, UBE2G1, RUVBL2, BZW2, PIKFYVE, GPS2, UQCRC2, GRK6, ATR, TP53, DHPS, PIK3CA, CDH5, MYB, PTPRF, SMARCC1, ASB4, KIF4A, AMOT, REST, CDC42EP2, LSM1, SKI, SAP30, NFKB2, GNB2, GAS6, TACC2, SOCS2, GRIN2B, SUMO3, DLG3, CCAR2, SSR4, RNF41, SPTBN1, DYNC1H1, ATF7, NLGN2, PIAS1, SDF4, SHC1, ACSBG1, PTPN14, JDP2, RNF166, BAD, CTNNB1, DSC1, SH3KBP1, BCL11A, ABI2, GTF2F2, CORO2B, WSB1, USP1, PTN, TNS2, RUVBL1, NEDD4, IRX4, RAPSN, CSK, LRPPRC, PTPN2, MAF, HDAC5, UBE2C, PINX1, CDC42EP3, RELA, NEDD4L, SYVN1, MGA, EPHB6, PRKCB, INSIG2, AXIN2, IKZF1, IGFBP5, GSN, TERF2, HDAC8, ITGB1, GTF2E2, SH2D3C, PRKAA2, DYNLL2, AMER1, PXN, APC, EYA2, GGA3, NFKBIE, FOSL1, TGFB1, CTNND1, ZBTB7A, PSRC1, JUNB, PALB2, KMT2A, DYNLL1, DCTN3, BIN1, PFDN5, TXNIP, YY1, FANCC, CAMSAP3, KLF11, STAT6, SOX2, SENP7, ID3, PTPRB, GBP2, SMAD2, MORF4L1, TNFSF11, CDYL, CCND3, EIF2AK3, NCK1, PSEN1, PLK1, TRIM32, SRC, DSC2, JUN, MBD3L1, BAX, FHL1, EPN1, GADD45A, FOXK2, NCOA1, LCP2, ARRB2, SKIL, NFE2L1, SNX17, SMARCA5, RCOR1, GIPC1, SP1, VCL, FLNB, KDM5B, COPS5, YWHAB, MTF2, SNX2, COPS2, TACC1, PTK2B, SAP30L, YWHAG, SMARCAD1, COP1, DBN1, ZAP70, HIF1A, ARID1A, GATAD2B, FBXO8, ITCH, TBP, PLEKHF2, RPA1, TRAF6, HNRNPM, EMD, RNF2, PTPRK, GSK3B, BABAM2, CDH9, TRIM28, CPE, GRB2, CUL1, NACA, ARRB1, ASCC1, NFKBIA, UGCG, ZBTB16, DSP, UBQLN4, SAE1, SMARCA2, MORF4L2, VAV1, RPL36AL, NEK6, RBBP7, SNAI1, SAP130, BTRC, DLG4, DNM1L, MAPK3, DDX6, KIAA1191, PDIA3, USP11, MID1IP1, EIF4EBP1, VAV3, GRK1, PLAT, NEK9, PRKAR2A, NFYA, CIAO1, KLF13, MARK4, BCAR1, ICAM5, FHIP1B, STUB1, SMAD3, PTPN13, SPRY2, LGI1, CTNNBIP1, RHOA, TAF6, JAK2, KLF10, RASA1, PSENEN, SMARCE1, TRIM46, COL4A1, CEBPA, BCOR, CENPB, SUMO2, KMT2C, ACVR2A, MCM7, CASK, TGFB1I1, CABP1, NUDT3, PPP1CA, TGFB3, PHOX2A, SORBS1, PLPP3, ZBTB4, KCNIP3, HMGCL, MBD3, HOMER1, MAPK8, RAB8B, HDAC1, AP3B1, MFGE8, HDAC9, NUCLEOLIN, KIT, FN1, E2F3, AHR, MTA2, CDC42SE1, CISH, ERN1, MAPK7, BCL3, OGT, PFN2, EPM2A, KLF5, APP, GTF2F1, CHD4, RAF1, GAB2, TJP1, UBE2I, NFX1, YWHAZ, BCL2L1, HNF1A, CDH1, GAPDH, TOR1A, EPB41L1, APLP1, NFKB1, MAP4, MCM3AP, EPS15, CAMK2A, PARP12, ARFIP2, ETS1, FOS, MYOD1, SYNE4, HSD11B1, KIF13B, TP63, ILK, ETS2, CALR, MEF2D, MDK, NHERF1, DSG3, IKZF4, CCNB2, CAV1, CLOCK, APH1A, PKP3, CYTH2, CHD3, ITGB1BP2, LDB1, CCDC85B, NCOR1, ARHGAP35, TTR, HMG20B, PFKFB4, EBF1, PTPN1, IPO4, PCSK1, GRK2, DRD1, FOXK1, DRC9, NR5A1, RALBP1, MUC1, ARID4A, HDAC2, RAN, ZNF227, FXR1, CTBP1, RABAC1, LNX2, CDK4, TCF7L2, KCTD13, BCL2, FOXP2, SUB1, SMO, VASP, NKX2-1, BMPR2, RANBP9, ELN, LEF1, FANCE, BAZ1B, PIP5K1C, HDAC6, SPTLC2, CREB1, TOB1, NRIP1, NCOA2, CBL, CCND1, CAV3, NR3C1, KDM2A, FZD5

Column: pcbi.1003210.s011.xls-TableS4-Unnamed_2
Caption: interaction network (Figure 4B). The individual 3-node and 4-node FFL motifs are listed in **Table S4**  Individual microRNA and TF co-regulatory 3-node and 4-node motifs of C1. (XLS)  Click here for additional data file
Genes (29): TBP, FOXC1, TCF3, ZEB1, HSF2, MAX, HSF1, E2F4, STAT3, NFIL3, ATF6, SRF, ZIC2, JUN, SP1, FOXO1, POU2F1, YY1, CREB1, SREBF1, BACH1, MEF2A, MYC, ATF2, E2F1, CEBPB, KLF12, BPTF, IRF7

Column: pcbi.1003210.s011.xls-TableS4-Unnamed_5
Genes (84): MED20, TCEAL8, KLHL13, MAP2K3, PDE4A, DIDO1, NFKB1, ERLIN2, ARNT2, CCNE2, RAB11B, SIM2, KLHL20, ZHX2, ETV6, DLX2, H3C15, PTPMT1, ZRANB2, FDFT1, SPSB1, DBT, AGL, HOXC8, HES6, MKNK1, ERO1A, IGF2BP2, PAPPA, GOSR2, TRAM1, PIM1, NMT2, TRIM2, RUNX2, PAPSS2, RTCA, ARRB1, SYNJ2, TRAK1, TBX2, SOCS5, TBPL1, PHF8, PTBP2, KLF5, DARS1, ATF7IP2, MYO1D, ATXN7L3, GSTM4, STK38L, TSN, KLF6, INO80D, TAF5L, DPF3, USP53, LMO3, BIN1, HECW2, CREM, ABCD2, PPM1E, CRY2, TFEC, SH2D4A, GOT2, CFHR1, VGLL4, ATXN7, ALDH1B1, KMT2C, ZNF354A, CTDSP1, ATF6, ETNK2, EIF2B2, PDK3, HIVEP2, PPP2R3A, ESCO2, MITF, RNF19A

Column: pcbi.1003210.s011.xls-TableS4-Unnamed_7
Genes (222): YWHAZ, PRKCZ, HCFC1, JUN, REL, CDK2, RUVBL1, PER2, GRB2, NFKBIZ, NFATC1, NCK1, LDB1, MSX1, NCOR1, STAT3, CDC20, RFX6, TAF6, CBX3, CAT, ESRRA, IKBKB, H2AX, SOX9, KAT2A, GLRX, KLF5, TFE3, SET, TAF5, ALK, MED12, KCNIP3, CDKN1A, RPL23A, MYC, TAF10, TMUB1, SMAD7, ITGB3BP, MED19, VWF, ASCL2, NFYA, RABEP1, NCOA1, TBPL2, HNRNPK, ELF1, CCT3, BTG2, FLI1, TAF1, CTNNBIP1, SMNDC1, WWP1, RAB11FIP2, USP25, MATN2, E2F1, PPP4C, P4HB, UBE2K, EGR1, GBP2, DLX5, CPNE7, CDC73, BTRC, PSTPIP1, KPNA3, STX5, KDM6A, BCL2L11, UCHL5, STAT6, SUMO3, PPP1R12C, MEPCE, KLHL21, MITF, ACTN2, TERF2, PIAS1, HOXC8, RUVBL2, TBP, TAOK2, RBBP5, GTF2A1, BCKDK, SMAD3, PELO, RAB11FIP1, BLMH, MRPL58, PAXIP1, SH3GL2, MCRS1, ATXN7L3, YWHAB, CLU, GSK3B, ITPR1, NFKB2, PEX19, TRIM25, HES1, SFN, ZNF711, ABCD1, KRT31, SPDYA, GTF2F1, HNRNPM, NCOA6, PPP5C, TRAF2, HDAC2, UBE2U, CSTA, EMD, HDAC1, PRKAA2, FBXW11, CEBPB, CDC25A, KAT5, NFKBIE, NHLRC1, PIN1, ETS1, TP53BP1, RELB, TRAK2, SRSF1, PAX6, EFEMP1, ACTA1, PPP1CB, FBXL6, WWP2, RARA, NR3C1, NPAS4, COPS6, UBE2E3, DLX2, RAD50, TNIP2, GRN, ITSN2, NKRF, ZC3H13, MEN1, ELF3, RAB11FIP5, CDC34, ACTN1, SF1, INO80, MAPK6, FBXW7, TP53, ZBTB43, PRKAR2A, RALYL, HDGF, NOTCH1, ZFP36, RPL18A, HDAC5, YWHAG, HMGCR, AGO4, NOP56, TNIP3, ASH2L, PPP2CA, ANXA5, SYVN1, POLR2A, KLF4, BCL3, LYL1, MSX2, HDAC4, CDCA3, CDK9, RAB35, SHMT1, JAG2, RXRA, AMFR, TEAD1, SIM2, CREBBP, GAPDH, HSPA9, MDFI, INSIG1, FOS, SP1, SUMO2, RELA, PUF60, FHL5, CTNNB1, PHF1, SIRPA, BCL6, CEP70, ERLIN1, NFYC, PMVK, FLNC, YWHAE, GABPB1, SMAD6, TNIK, OGT

Column: pcbi.1003210.s013.xls-TableS6-Unnamed_3
Caption: 5% of target genes were considered as hubs in the C1 and C2 networks (**Table S6**)  MicroRNA and TF co-regulatory network hubs. The table holds the node degree and betweenness parameters of hub genes within the co-regulatory network of C1 and C2 for each node type.(XLS)  Click here for additional data file
Genes (58): SLC2A1, CTNNB1, GSK3B, MEF2A, TCF7L2, SREBF1, LMO4, KMT2C, RARA, ARF6, ATXN7, BCL6B, ATF2, NR3C1, SNCA, E2F4, TRIM2, HDAC4, NOTCH1, AMOT, ZBTB16, INO80D, TGFBR2, PSEN1, NFKB1, GRB2, TBPL1, ATF6, SP1, PIK3R1, MYO1C, KLF5, ERLIN2, CACNA1A, ZIC2, REST, JUP, GHR, IGF2BP2, USP53, PRKN, EGR1, PDGFRB, MYC, VCL, CREB1, JUN, LMO3, GTF2A1, BCL6, PIM1, SMAD7, UBE2Z, VAV3, HIVEP2, ZEB1, SIN3A, HES1
